Source: Rummagene, which extracts columns of genes from supplementary tables. Genes are given as human symbols even where the study used another organism, and not in the table's order.

Genes (20): MBIP, HLA-DRB5, RPL30, ZNF227, HNRNPA1L3, PSMG3, FAM20B, IRF8, SEM1, SNAP23, HLA-F, LDB1, SH3RF1, ARMC1, FOXK1, EIF4B, OST4, PSMC5, CD52, AQP3
Column: ZEPT_16_2571050.nxml-Table_1-Gene_symbol; ZEPT_A_2571050_SM2405.pdf-0-Gene_symbol

Paper: PMC12599163
